Paper: PMC4867578
Source: Rummagene, which extracts columns of genes from supplementary tables. Genes are given as human symbols even where the study used another organism, and not in the table's order.

Column: srep25795.nxml--Gene_Symbol
Caption: PPP units and are listed in the order of the number of PPP units (**Table 2**)  List of polyproline-containing proteins commonly identified from three independent iTRAQ experimentsSF3B2ZYXKHDRBS1EIF5BAG3CKAP4EZREEF1B2EIF3AFASNGOLGA3HSPA5IMPDH1KARSNPEPPSPRKCSHRBM14SEC24CTP53BP1U2AF2
Genes (20): BAG3, CKAP4, EEF1B2, EIF3A, EIF5, EZR, FASN, GOLGA3, HSPA5, IMPDH1, KARS1, KHDRBS1, NPEPPS, PRKCSH, RBM14, SEC24C, SF3B2, TP53BP1, U2AF2, ZYX
